Paper: PMC8529329
Source: Rummagene, which extracts columns of genes from supplementary tables. Genes are given as human symbols even where the study used another organism, and not in the table's order.

Column: Data_Sheet_1.docx-0-Gene
Caption: Fisher were used for qPCR analysis, and primers were used at 40 μM concentration (**Supplementary Table 4**)  Click here for additional data file
Genes (43): ANO1, ATG5, ATG7, CAT, CDKN1A, CDKN2A, CHAT, DCTN1, DCTN2, DUOX2, DYNC1H1, DYNLL1, ELN, GPX1, GPX3, GPX4, HSF1, HTR4, IL13, IL6, KIF1B, KIT, KLC1, MPV17, MYH11, NOS1, NOS2, NOX4, PINK1, PRDX1, PRKCD, PRKN, S100B, SOD1, SOD2, TBK1, TIE1, TNF, TUBB3, VCP, VEGFA, VEGFB, WDR45

Column: Data_Sheet_1.docx-1-Unnamed_0
Caption: Fisher were used for qPCR analysis, and primers were used at 40 μM concentration (**Supplementary Table 4**)  Click here for additional data file
Genes (42): ANO1, ATG5, ATG7, CAT, CDKN1A, CHAT, DCTN1, DCTN2, DUOX2, DYNC1H1, DYNLL1, ELN, GPX1, GPX3, GPX4, HSF1, HTR4, IL13, IL6, KIF1B, KIT, KLC1, MPV17, MYH11, NOS1, NOS2, NOX4, PINK1, PRDX1, PRKCD, PRKN, S100B, SOD1, SOD2, TBK1, TIE1, TNF, TUBB3, VCP, VEGFA, VEGFB, WDR45

Column: Data_Sheet_1.docx-2-Gene
Caption: Fisher were used for qPCR analysis, and primers were used at 40 μM concentration (**Supplementary Table 4**)  Click here for additional data file
Genes (41): ANO1, ATG5, ATG7, CAT, CHAT, DCTN1, DCTN2, DUOX2, DYNC1H1, DYNLL1, ELN, GPX1, GPX3, GPX4, HSF1, HTR4, IL13, IL6, KIF1B, KIT, KLC1, MPV17, MYH11, NOS1, NOS2, NOX4, PINK1, PRDX1, PRKCD, PRKN, S100B, SOD1, SOD2, TBK1, TIE1, TNF, TUBB3, VCP, VEGFA, VEGFB, WDR45

Column: Data_Sheet_1.docx-3-Gene
Caption: Fisher were used for qPCR analysis, and primers were used at 40 μM concentration (**Supplementary Table 4**)  Click here for additional data file
Genes (38): ANO1, ATG5, ATG7, ATP5F1B, CAT, CDKN1A, CHAT, DCTN1, DCTN2, DUOX2, DYNC1H1, DYNLL1, ELN, GPX1, GPX3, GPX4, HSF1, HTR4, IL13, KIF1B, KIT, KLC1, MPV17, MYH11, NOX4, PINK1, PRDX1, PRKCD, PRKN, S100B, SOD1, TBK1, TIE1, TUBB3, VCP, VEGFA, VEGFB, WDR45
